Paper: PMC4544753
Source: Rummagene, which extracts columns of genes from supplementary tables. Genes are given as human symbols even where the study used another organism, and not in the table's order.

Column: nihms697486.nxml--Gene
Caption: allele frequency in a control population that is greater than expected for the disorder (**Table 6**)  Assessment of variant frequency in the general population for curated variant classification. Variants in some common genetic disorders with their known incidences for dominant (Kabuki syndrome and CHARGE syndrome), X linked diseases (Rett syndrome), and carrier frequencies for recessive disorders (Cystic Fibrosis, Phenylketonuria (PKU), Medium Co-Acyl Dehydrogenase Deficiency (MCADD), Autosomal Recessive Polycystic Kidney Disease (ARPKD), GJB2 associated hearing loss, and Hemochromatosis) are shown in the table. Some variants found in the ESP-GO database in these genes are listed with the variant classifications based on evidence and concordance with allele frequencies in African American (AA) and European American (EA) subpopulations. Variants that have an allele frequency greater than expected for the disorder in at least one subpopulation (AA or EA) of individuals not known to have the disorder can be considered to have strong evidence of benign impact (BS1). Variants known to be pathogenic for dominant disorders should have allele frequencies in the general population below the population disease incidence or and pathogenic variants for recessive disorders should have heterozygous frequencies consistent with their disease incidence. The allele frequencies shown in the table for certain variants are lower for certain benign and higher for certain pathogenic variants than the disease incidence/carrier frequency; therefore other data would be required to classify these variants. Variants represented in the concordance column are designated as partial when a subpopulation frequency does not conform as above or when concordance is not achieved. Variants are designated as having partial concordance when a single subpopulation frequency is inconsistent with the classificationCFTRPAHACADMPKHD1MECP2KMT2D (MLL2)CHD7GJB2HFE
Genes (8): CHD7 CFTR PAH PKHD1 ACADM MECP2 HFE GJB2
